Paper: PMC7921390 (part 2 of 2)
Source: Rummagene, which extracts columns of genes from supplementary tables. Genes are given as human symbols even where the study used another organism, and not in the table's order.

Column: 41598_2021_83872_MOESM5_ESM.xlsx-without_ERCC-overlap_with_AD_PREC_DEGs
Caption: There were 71 total and **4**  Supplementary Table 4
Genes (27): PARVG, KLF15, CD207, IL1R2, DYNC2LI1, S100A12, FANCC, HLA-DRB5, PM20D1, MMP9, KYAT3, HSD11B2, DDIT4, ADRA1D, SLC5A3, SLAMF8, RPS26, TBC1D3F, CLEC4F, MS4A6A, RBM3, MGAM, MASP2, SERPINE1, HK3, STXBP2, CIRBP

Column: 41598_2021_83872_MOESM3_ESM.xlsx-All_data-Unnamed_0; 41598_2021_83872_MOESM3_ESM.xlsx-Without_ERCC-Unnamed_0
Caption: The AD-PREC was characterised by 559 DEGs (46**2**)  Supplementary Table 2
Genes (464): SLC22A8, USP6, RAB13, PVALB, SEZ6, MMP9, MAP3K13, FAM3C, VWA5B2, MYOF, MYOG, IL18, ABI3, NDUFA7, FGD3, FBLN1, RBM3, PCP4L1, BOLA3, PMS2, TOX2, MARCHF4, VGF, CCDC102A, KANK2, NOTCH2, CD163, EIF5A2, PDE10A, RGS9BP, PWP1, SPI1, EVA1B, TM7SF2, SST, ASAH2B, CITED2, LHFPL2, GEM, INSRR, ARSG, RCVRN, FZD7, CAP2, F7, ACAP1, TMEM14B, PCSK1, NDNF, LHX2, DHRS11, GAD2, NTNG1, PLIN5, DLK1, MSANTD1, PPP1R2, RNASET2, TOGARAM2, GPR153, KCNE4, HLA-DRB5, NEUROD6, FCGBP, SLC5A3, NLRP4, PRKX, KRT5, HMOX2, SLC25A18, SNX10, TMPRSS9, CIRBP, INPP5D, MAF, CEBPA, FAHD2B, RFX2, SCN5A, PIK3AP1, GLRB, BTBD19, BCAT2, NTN4, GSS, ADRA1D, NFATC4, ADGRD1, ARHGAP45, ZDHHC23, ATL1, DYNC2LI1, ICA1, NRIP3, CDK5R2, NEB, STXBP2, CKMT1A, NAPB, NBPF26, NID1, ITGB2, PHYHD1, HPRT1, MKI67, INA, LOC102723996, CD200, SCG5, CYP39A1, HAP1, SLC13A4, COX5A, ATP1B1, COL25A1, TCIRG1, KCNIP4, NCAPG, STMN2, MLPH, OPN3, MKNK2, MS4A6A, KLF15, PLCE1, TGFB1, NANOS1, TMEM26, BEX4, TG, ADAM33, BEX5, MMP8, SLC35A1, NME1, FIBP, SLC8A3, SSC5D, PNMA3, GABRG2, LGI2, VIPR2, PM20D1, ZNF516, PALLD, NRXN3, PLEKHG4B, PLXDC2, NAP1L5, TSPAN7, SLC15A3, MAFF, SVIL, RGL3, TUBB3, PNKD, RPS26, FAM162A, SIX2, TRIM5, VIM, STAM, BTF3L4, MTMR7, ANO2, FMOD, RAB3C, DDIT4, FH, FZD1, SLC16A12, HP, HSPA6, SMTN, B4GALT6, GAREM2, WWTR1, BABAM2, PPEF1, RELL2, C6orf118, KYAT3, MTCH2, VDR, LCP1, ACOT4, CASP4, CCDC184, KCNH4, LATS2, SRGN, COPS3, RAB3B, EMP3, RCOR2, CHGB, TENT5A, LINC02210-CRHR1, STMN1, TNFRSF10B, FZD8, RCAN2, INPP5F, MGAM, OTULINL, GNA12, RIPOR3, SERPINE1, SLC7A7, TNFRSF10A, LSP1, TREM2, SLC6A20, NBPF8, PXDC1, RDH11, SCIN, NREP, OCIAD2, PRMT8, YWHAZ, SERPIND1, PPBP, PRELP, S100A12, CCN4, ADCYAP1, G0S2, KCNN3, FCN1, RHBDF2, SLFNL1, SLC7A2, SLC44A5, SFMBT2, PARM1, RGS4, C5orf22, CXCR4, TBC1D3F, MPC1, MYH4, CLUL1, HAPLN4, ARHGAP30, JAML, STON2, SLA, CRHBP, ANO6, LAMB2, NRSN1, GSTA4, ENTPD3, TASP1, NRN1, ITPRIPL2, DCLK1, ADAM23, RIT2, KLHDC7A, TNFRSF1B, MMRN1, PRDM6, RRAD, TLR5, HTR2A, TNFRSF10D, CMTM1, TLR9, S100A4, BAAT, MDH1B, STAT4, TCF7L1, ZIC2, ITGA10, PTP4A1, PLIN4, ANKRD34C, ADAM12, HIGD1B, NOTCH4, SPACA6, IGDCC4, DDX25, NUTM2E, C11orf87, CNN2, RAB3A, C5AR1, NFKBIA, ATP2B2, MSX1, PIGR, CAPNS1, NSF, SCG3, IL17REL, FAM229A, LRRC25, FAS, RBM47, ALDH1A3, GPR149, OSR1, H2BC15, TEKT2, ANKRD9, DSP, HSPB1, PARVG, PRRG4, SYT2, RCC1, HEBP2, MRPL3, CLEC5A, EHBP1L1, IGSF10, ITPRIP, ADAMTS2, CD207, CKMT1B, CD37, GAD1, COL21A1, RIN3, PDE4DIP, CLEC4F, FANCC, FOXJ1, GABRB2, PLAUR, ATOH8, PSMA5, LHCGR, EXTL2, ZIC5, CEACAM1, PSMB2, SLC27A4, UBLCP1, SMIM3, PCP4, FARSB, SH3TC1, VIP, FAR2, IL16, GABRD, OXGR1, PARD3, MSR1, AJUBA, NIBAN2, FCGR2A, MBTPS2, IL1R2, SCG2, TRAPPC1, INHA, VDAC1, FBXO9, BOC, KCNAB3, ITPKB, MDH1, NFAM1, AHNAK, VAMP1, SERPINH1, CST7, CIITA, KIAA0930, HIGD1A, NCALD, NCR3LG1, HIF3A, LIN7B, GCNT4, CCDC81, MEF2C, PCYOX1L, DNAH11, SLC17A6, TUBA1A, OLFM3, HSD11B2, MCTS1, PLBD1, RTN3, GDPD3, SLC5A5, SCX, SLAMF8, SLCO4A1, PLEC, ATP6V1E1, TPD52L1, ERLEC1, ELK1, A2ML1, MASP2, COPG1, NAA20, SLC2A5, AFAP1L1, LRG1, LRRC3, SLC16A6, IL18R1, PTGES3L, HCLS1, RPH3A, HMGCS1, ANGPT2, LAT2, C4A, HBQ1, ASNS, TRIM6-TRIM34, MAS1, OGN, SNAP25, POLR2K, KLHL6, ACP2, CRH, DIRAS1, PRX, SIX5, RREB1, COL27A1, FAM107A, SMO, MICB, PKHD1L1, SLC25A32, CPLX1, AEBP1, PDYN, FBXW7, ITFG1, HMGCLL1, PRDM16, TRIP10, CPNE4, SERPINI1, CLEC2L, SPTSSB, RASGRF1, HK3, FNDC5, GABRA1, ACTR10, SQOR, ATP12A, PIK3R5, NUPR1, DSE, SEC61A2, FLT4, BNC2

Column: 41598_2021_83872_MOESM3_ESM.xlsx-All_data-ensembl_gene_id; 41598_2021_83872_MOESM3_ESM.xlsx-Without_ERCC-ensembl_gene_id
Caption: The AD-PREC was characterised by 559 DEGs (46**2**)  Supplementary Table 2
Genes (462): GAREM2, CNN2, NAA20, MDH1, VIP, FOXJ1, SYT2, KCNH4, CASP4, NOTCH2, FH, CHGB, PRDM16, GPR153, AEBP1, NCALD, ICA1, SMIM3, ATL1, PSMB2, ELK1, ACAP1, ANO2, MASP2, SLC2A5, TCIRG1, DSP, RTN3, ANKRD34C, SERPINH1, LGI2, ZIC2, PTGES3L, AHNAK, HIGD1A, DHRS11, ALDH1A3, LRRC3, NBPF26, LATS2, TLR9, HAP1, BAAT, MMP8, KCNIP4, MLPH, TREM2, FCGBP, HIGD1B, CLEC2L, MKI67, RELL2, NLRP4, IGDCC4, PM20D1, C11orf87, PIK3R5, ITPKB, BTF3L4, ADAMTS2, ATOH8, STAM, GPR149, MAP3K13, PARD3, CIITA, C5orf22, ADRA1D, ITGB2, FAHD2B, ATP6V1E1, IGSF10, PPP1R2, RIT2, OGN, INPP5F, RAB3C, ZIC5, NAPB, CITED2, SNAP25, MYOF, PTP4A1, GDPD3, ACOT4, NAP1L5, PWP1, PRRG4, SIX5, FAM3C, MSX1, PIGR, S100A12, SLCO4A1, SLAMF8, BABAM2, SLC8A3, PLAUR, KLF15, KANK2, KCNAB3, DLK1, IL18R1, UBLCP1, FANCC, ARHGAP45, ADAM33, SPTSSB, PMS2, PCP4, IL16, MAFF, ASAH2B, RASGRF1, BOC, FAM162A, SLC25A18, SLFNL1, SEC61A2, TBC1D3F, CKMT1A, HAPLN4, SLC7A7, DCLK1, MSR1, ACP2, CCDC184, NFATC4, HMGCLL1, DNAH11, ARSG, MCTS1, EMP3, NFAM1, NRN1, ANO6, BEX5, CD163, TEKT2, TUBA1A, NME1, MARCHF4, ITPRIPL2, PSMA5, CRHBP, CPNE4, VGF, TRIM6-TRIM34, RRAD, PKHD1L1, DIRAS1, SCG3, PCSK1, SCG5, MYOG, PRKX, NCR3LG1, FCGR2A, PNMA3, VWA5B2, CLEC4F, RIPOR3, HSPB1, RAB3A, TGFB1, FZD7, KCNN3, GLRB, SLC27A4, SCIN, NANOS1, GSTA4, SLC44A5, ADAM12, USP6, PRX, PLEKHG4B, NRIP3, CCN4, KIAA0930, PLBD1, NUTM2E, MTMR7, HMGCS1, AJUBA, GABRB2, CD200, NIBAN2, STMN1, RAB3B, SLA, SLC15A3, CIRBP, TOGARAM2, MTCH2, RDH11, MPC1, PRDM6, EVA1B, NDUFA7, INSRR, FARSB, S100A4, ASNS, MAS1, CST7, H2BC15, CLEC5A, NEUROD6, SFMBT2, GABRA1, NDNF, HCLS1, PRELP, STON2, SH3TC1, LAMB2, ARHGAP30, SLC25A32, LHCGR, OXGR1, AFAP1L1, CPLX1, COL25A1, STAT4, NCAPG, PXDC1, FZD1, PDE4DIP, HSPA6, ANGPT2, RCVRN, LCP1, C4A, HIF3A, CD207, SERPIND1, COX5A, PLXDC2, RREB1, WWTR1, LOC102723996, LAT2, SLC16A12, KYAT3, ATP12A, GNA12, COL21A1, SLC16A6, LIN7B, CCDC81, F7, TNFRSF1B, GAD1, SVIL, HP, A2ML1, ANKRD9, INHA, C6orf118, HSD11B2, KLHDC7A, GSS, SQOR, NRSN1, SLC5A3, PLEC, CRH, SLC6A20, CDK5R2, TLR5, FGD3, PHYHD1, ENTPD3, TUBB3, RAB13, TENT5A, LHX2, RNASET2, NRXN3, PPBP, RCOR2, ZNF516, NTN4, B4GALT6, ATP1B1, TSPAN7, ERLEC1, INPP5D, SLC7A2, NFKBIA, CEACAM1, PCP4L1, SEZ6, PLCE1, MDH1B, OTULINL, RIN3, SLC22A8, SCG2, MMP9, FMOD, TG, VIM, C5AR1, TOX2, SST, MICB, FBXO9, GABRG2, BOLA3, CKMT1B, CEBPA, IL17REL, LINC02210-CRHR1, COPS3, ITFG1, CLUL1, SNX10, EHBP1L1, TMPRSS9, TNFRSF10D, EIF5A2, FIBP, OSR1, TRAPPC1, PDE10A, SCX, CD37, KRT5, CAP2, PLIN5, DSE, STMN2, MSANTD1, TRIM5, RGL3, TPD52L1, TCF7L1, TMEM26, BEX4, NUPR1, ZDHHC23, MYH4, POLR2K, IL18, SERPINE1, TM7SF2, GABRD, NTNG1, FAM107A, FAS, HPRT1, FBXW7, SLC13A4, HTR2A, SLC5A5, BCAT2, FCN1, MS4A6A, LHFPL2, VAMP1, TNFRSF10B, TRIP10, SCN5A, CXCR4, GCNT4, LRRC25, JAML, DYNC2LI1, PALLD, CMTM1, LRG1, TASP1, HMOX2, DDX25, SMO, RHBDF2, FAM229A, PLIN4, MEF2C, INA, SERPINI1, MRPL3, TMEM14B, KCNE4, ABI3, ADGRD1, NREP, OCIAD2, IL1R2, ITGA10, MGAM, MMRN1, ATP2B2, CAPNS1, PIK3AP1, PNKD, HLA-DRB5, CCDC102A, RCAN2, FAR2, TNFRSF10A, FNDC5, RBM3, BNC2, SIX2, MAF, SLC17A6, G0S2, LSP1, NOTCH4, RFX2, PCYOX1L, MKNK2, PDYN, STXBP2, NSF, HEBP2, RPS26, NEB, EXTL2, BTBD19, RPH3A, ITPRIP, NID1, VIPR2, RCC1, KLHL6, SRGN, PRMT8, FBLN1, HBQ1, ACTR10, SMTN, ADCYAP1, ADAM23, OLFM3, FZD8, CYP39A1, GAD2, DDIT4, MBTPS2, RGS4, HK3, COL27A1, PPEF1, VDAC1, RBM47, RGS9BP, FLT4, PVALB, PARVG, SLC35A1, GEM, COPG1, YWHAZ, SSC5D, OPN3, PARM1, SPI1, VDR

Column: 41598_2021_83872_MOESM3_ESM.xlsx-All_data-hgnc_symbol; 41598_2021_83872_MOESM3_ESM.xlsx-Without_ERCC-hgnc_symbol
Caption: The AD-PREC was characterised by 559 DEGs (46**2**)  Supplementary Table 2
Genes (460): MMP9, C11orf87, GEM, FAHD2B, PARM1, PNMA3, COPS3, ITPRIPL2, KANK2, ADRA1D, TBC1D3F, HPRT1, DDIT4, FGD3, COL27A1, LGI2, GABRG2, ZIC2, FARSB, TRAPPC1, SLC8A3, PARD3, NLRP4, GAREM2, WWTR1, NUPR1, BOLA3, FCGR2A, HTR2A, SFMBT2, SLC17A6, SH3TC1, MSANTD1, TCF7L1, EIF5A2, RAB13, GABRD, STMN2, SERPINE1, PTGES3L, SLC6A20, ITGB2, ITFG1, CD37, FOXJ1, PRKX, MPC1, LATS2, NDNF, LRG1, RNASET2, NRXN3, PPBP, NANOS1, NCALD, HK3, PLIN4, MAS1, RIPOR3, INHA, OLFM3, NRIP3, TNFRSF1B, LHFPL2, CLEC4F, MTCH2, DDX25, PM20D1, PALLD, BAAT, SLC16A12, MBTPS2, EMP3, FAR2, NEUROD6, RTN3, SLC25A32, PRX, RPS26, ENTPD3, KCNAB3, STON2, SCN5A, PLAUR, SLC25A18, RAB3A, NTNG1, ZDHHC23, NSF, DNAH11, SRGN, MICB, ADAM12, NTN4, HSPA6, AEBP1, CD200, ANKRD9, GLRB, TMEM14B, CCN4, LSP1, CLEC2L, PCP4L1, FIBP, PKHD1L1, SLC35A1, DCLK1, MLPH, TUBB3, PIK3AP1, GPR153, ITPKB, LCP1, DSE, BABAM2, VAMP1, TASP1, RGL3, HIGD1A, SLC2A5, NREP, LHX2, CPLX1, ATP1B1, EVA1B, ITGA10, S100A4, PLEKHG4B, RFX2, CHGB, SLC44A5, FBXW7, AJUBA, MMP8, INPP5D, ACP2, HP, TNFRSF10D, NAA20, IGSF10, MYOG, LAT2, AHNAK, ASNS, PRDM6, SLC7A2, MSR1, BNC2, OSR1, KLHDC7A, NID1, INSRR, SMO, RCOR2, MCTS1, HMOX2, PIGR, CLUL1, CDK5R2, NCR3LG1, YWHAZ, COL21A1, RELL2, VDAC1, LRRC3, SLC15A3, CIITA, FNDC5, FAM229A, CPNE4, S100A12, MKI67, GAD2, ARHGAP45, FZD8, TNFRSF10B, C6orf118, PRELP, CAP2, ACAP1, BCAT2, COL25A1, CKMT1A, OCIAD2, ASAH2B, SCIN, CNN2, CRHBP, DYNC2LI1, RDH11, FLT4, ANGPT2, CXCR4, DHRS11, PMS2, IL1R2, HLA-DRB5, RCVRN, HIGD1B, SLAMF8, ATP2B2, GSS, ANO2, GNA12, FANCC, CCDC102A, PNKD, COPG1, B4GALT6, VGF, CD163, USP6, SQOR, HMGCLL1, CASP4, KLHL6, VIM, H2BC15, CD207, CRH, POLR2K, FMOD, SLC16A6, NEB, SNAP25, RPH3A, LRRC25, PPP1R2, SIX5, TRIM5, SCG5, TMEM26, RAB3B, FZD1, PARVG, RRAD, NRN1, TGFB1, COX5A, SCG2, VDR, EXTL2, NCAPG, INA, LIN7B, STXBP2, NRSN1, ARSG, MSX1, BEX4, SLFNL1, KLF15, RREB1, TLR5, MAP3K13, RGS4, CMTM1, HAPLN4, SCX, MGAM, HBQ1, IL18, NFKBIA, CITED2, TM7SF2, OXGR1, PDE10A, RGS9BP, HSD11B2, IL17REL, CAPNS1, SVIL, SERPIND1, RCC1, KCNH4, PLXDC2, NME1, ADAMTS2, PDYN, ACOT4, GDPD3, INPP5F, CKMT1B, FAM162A, TOX2, HCLS1, ADAM23, FH, CEBPA, PCP4, FBLN1, KCNE4, KCNIP4, MAFF, A2ML1, NAPB, RCAN2, MTMR7, NFAM1, SSC5D, UBLCP1, PLIN5, PPEF1, NFATC4, RIN3, PRMT8, SNX10, TUBA1A, BOC, SPTSSB, PLCE1, PLEC, ARHGAP30, ZIC5, LHCGR, SIX2, PSMB2, CIRBP, PXDC1, RASGRF1, SLC5A5, MS4A6A, CCDC184, SLC7A7, F7, PTP4A1, NBPF26, MASP2, ADCYAP1, VIP, TNFRSF10A, NIBAN2, PIK3R5, SERPINH1, SPI1, MDH1, MYOF, ZNF516, JAML, SMIM3, TMPRSS9, TPD52L1, NOTCH4, SLC5A3, GSTA4, MYH4, CST7, MDH1B, STAM, SLC22A8, PVALB, SMTN, SLC27A4, PLBD1, PDE4DIP, RBM3, STAT4, PRICKLE4, STMN1, MMRN1, VWA5B2, ANO6, MKNK2, SCG3, MRPL3, BEX5, TREM2, CCDC81, HSPB1, KCNN3, ANKRD34C, NOTCH2, SST, TENT5A, FAM3C, GCNT4, TLR9, PRDM16, C5orf22, TSPAN7, PCSK1, SERPINI1, OGN, FBXO9, VIPR2, G0S2, ADGRD1, CYP39A1, AFAP1L1, HAP1, GAD1, BTF3L4, ELK1, MAF, TG, RBM47, PHYHD1, DSP, PSMA5, SLCO4A1, ATP12A, HEBP2, PCYOX1L, ADAM33, NDUFA7, SLC13A4, NUTM2E, FZD7, ATOH8, DLK1, GABRA1, GABRB2, FCN1, FAS, IGDCC4, TEKT2, OTULINL, GPR149, KYAT3, CLEC5A, TRIP10, NAP1L5, BTBD19, SEZ6, PWP1, ABI3, RIT2, SLA, HMGCS1, TOGARAM2, EHBP1L1, PRRG4, MEF2C, RHBDF2, SEC61A2, IL18R1, KRT5, IL16, LAMB2, C5AR1, TCIRG1, ITPRIP, C4A, ACTR10, ERLEC1, KIAA0930, ICA1, DIRAS1, ALDH1A3, CEACAM1, FAM107A, FCGBP, RAB3C, TRIM6-TRIM34, OPN3, ATP6V1E1, SYT2, HIF3A, ATL1

Column: 41598_2021_83872_MOESM3_ESM.xlsx-protein_coding-Unnamed_1; 41598_2021_83872_MOESM3_ESM.xlsx-protein_coding-ensembl_gene_id
Caption: The AD-PREC was characterised by 559 DEGs (46**2**)  Supplementary Table 2
Genes (460): CAP2, ITFG1, RCAN2, SLC5A5, SNX10, SRGN, EXTL2, F7, IGDCC4, RRAD, ACTR10, ANO6, NDUFA7, PXDC1, HSD11B2, TOX2, ANO2, ELK1, TRIM6-TRIM34, KANK2, OCIAD2, SH3TC1, PKHD1L1, CCDC184, STAM, CLUL1, RIT2, CDK5R2, COL21A1, BCAT2, AEBP1, PRRG4, AJUBA, PM20D1, NFAM1, TRIM5, HPRT1, PLIN5, SLC15A3, ITPKB, ZDHHC23, CASP4, PCP4, PIK3R5, SLC25A18, VWA5B2, MKNK2, PLBD1, LATS2, RGS4, COL25A1, FIBP, GABRG2, PLIN4, LGI2, PRDM6, SLC7A7, FH, HTR2A, MYOG, MBTPS2, PLAUR, TRIP10, CPLX1, CNN2, MDH1, VIM, ANGPT2, ACP2, BTF3L4, VDAC1, ADCYAP1, OPN3, MMRN1, KCNIP4, CRH, TREM2, ATP6V1E1, GDPD3, OXGR1, HK3, SCX, NEUROD6, FAM107A, NFKBIA, NAP1L5, PNKD, AHNAK, RIN3, MKI67, SST, TLR5, SLC8A3, CD37, SCG2, SYT2, ARHGAP30, IL16, MASP2, FZD8, IL17REL, RTN3, JAML, OSR1, NEB, DCLK1, ENTPD3, C5AR1, PMS2, PWP1, RDH11, FGD3, SCIN, DLK1, GABRB2, VDR, SLC22A8, CST7, NCALD, GEM, TUBA1A, GABRD, FLT4, RAB3C, PNMA3, MAFF, S100A4, KLHDC7A, FZD7, PRELP, TBC1D3F, LHCGR, HEBP2, FARSB, RGL3, SLC5A3, GCNT4, HSPA6, PARVG, PVALB, SLC17A6, PALLD, RNASET2, SLC6A20, MSR1, SNAP25, NRIP3, BABAM2, ATP12A, RAB3A, BOC, SMIM3, DYNC2LI1, INPP5F, PPBP, PCP4L1, TASP1, CPNE4, TNFRSF10D, TCIRG1, FNDC5, NLRP4, HMGCS1, MTMR7, HIF3A, FAR2, NFATC4, EIF5A2, SVIL, CAPNS1, ADAM12, CIITA, CCDC102A, PSMB2, PLEKHG4B, POLR2K, ASAH2B, ACOT4, RAB13, NAPB, AFAP1L1, ASNS, SCN5A, IL1R2, KCNE4, PTP4A1, RASGRF1, CEBPA, MTCH2, LAT2, TG, PHYHD1, SQOR, MAF, NTNG1, CHGB, PRMT8, NUTM2E, LSP1, TNFRSF1B, NME1, BNC2, PPEF1, STON2, S100A12, FAS, TENT5A, ERLEC1, TOGARAM2, HIGD1B, SLFNL1, HAP1, TNFRSF10B, EHBP1L1, CD200, VGF, INPP5D, LCP1, A2ML1, DHRS11, GAD1, TSPAN7, OLFM3, RAB3B, KCNN3, C4A, HBQ1, MYH4, SERPINH1, PRKX, WWTR1, FAM3C, CIRBP, VIP, ADRA1D, CCDC81, NAA20, ATP2B2, FBLN1, COPS3, CD163, NRSN1, PARM1, IL18, PARD3, RPH3A, SLC27A4, ATOH8, NANOS1, HLA-DRB5, SIX5, C5orf22, NBPF26, FAM229A, ZIC5, BOLA3, COL27A1, MGAM, DNAH11, NTN4, CLEC5A, ITGB2, SPTSSB, KIAA0930, MPC1, TM7SF2, KRT5, RBM47, FOXJ1, SEC61A2, STMN1, CLEC4F, PPP1R2, ZNF516, PDE10A, PRX, INSRR, ADGRD1, TLR9, TPD52L1, CEACAM1, PIGR, HCLS1, MAP3K13, LRRC3, COX5A, MYOF, RCC1, RGS9BP, DIRAS1, GLRB, FBXW7, CYP39A1, CD207, CRHBP, ARHGAP45, FCGBP, SLCO4A1, ZIC2, FAHD2B, LRRC25, INA, TGFB1, BEX5, FCGR2A, FMOD, CITED2, GPR149, RHBDF2, ALDH1A3, C6orf118, SLC16A6, DDX25, TMEM14B, NOTCH2, ATP1B1, SLC13A4, B4GALT6, PDE4DIP, MEF2C, NOTCH4, SPI1, MCTS1, SCG5, CXCR4, SLC16A12, SEZ6, PDYN, MLPH, NCR3LG1, ITGA10, HAPLN4, PIK3AP1, STMN2, RREB1, STAT4, RCOR2, MAS1, HMGCLL1, YWHAZ, G0S2, EVA1B, IGSF10, PLXDC2, HIGD1A, FANCC, DSE, MMP9, ADAM23, GPR153, GNA12, SCG3, KLF15, ANKRD34C, LIN7B, INHA, DSP, LHX2, MSX1, GAD2, RFX2, ANKRD9, SMO, MDH1B, GSTA4, CKMT1A, NSF, BEX4, NRXN3, ICA1, ACAP1, GSS, KCNAB3, SERPINI1, SLC7A2, STXBP2, GABRA1, KCNH4, NDNF, SLC44A5, MSANTD1, H2BC15, SIX2, HP, ABI3, ITPRIP, PLEC, TCF7L1, KYAT3, RCVRN, C11orf87, TNFRSF10A, NCAPG, TEKT2, GAREM2, SFMBT2, LAMB2, ADAMTS2, COPG1, IL18R1, TMEM26, SMTN, HMOX2, SSC5D, HSPB1, SLC35A1, TRAPPC1, NIBAN2, SLAMF8, BTBD19, ADAM33, CMTM1, TUBB3, PLCE1, EMP3, PTGES3L, MS4A6A, CCN4, PSMA5, TMPRSS9, CKMT1B, SERPINE1, MARCHF4, NID1, MICB, MRPL3, OTULINL, ATL1, UBLCP1, DDIT4, SLA, PRDM16, VIPR2, CLEC2L, RELL2, VAMP1, ITPRIPL2, SERPIND1, NREP, RIPOR3, RBM3, SLC2A5, OGN, LHFPL2, ARSG, FZD1, NRN1, FCN1, FAM162A, PCSK1, NUPR1, MMP8, KLHL6, FBXO9, SLC25A32, PCYOX1L, RPS26, BAAT, LRG1, USP6
